Paper: PMC12361454
Gene lists read by software from the paper's tables and supplementary files (Rummagene). Names were converted to human gene symbols, whatever the organism studied; row order is not kept.

Column: 41467_2025_63080_MOESM1_ESM.pdf-2-ADGRL4_CDH5
Genes (7): LIMCH1, SNAI2, COL6A3, BGN, CTHRC1, TSHZ1, EMP1

Column: 41467_2025_63080_MOESM1_ESM.pdf-2-OVCH2S100A16
Genes (8): STC1, EOMES, DSCAM, S100A14, MIXL1, IGFBP6, RAB17, NTN4

Column: 41467_2025_63080_MOESM1_ESM.pdf-89-Cell_state
Genes (5): RBM4, PCBP2, PCBP1, HNRNPH2, ESRP2

Column: 41467_2025_63080_MOESM1_ESM.pdf-89-Cell_state_1
Genes (6): PCBP1, HNRNPH2, SAMD4A, HNRNPK, ESRP2, HNRNPA2B1

Column: 41467_2025_63080_MOESM9_ESM.xlsx-Sheet1-Unnamed_2
Genes (13): KDR, SNAI2, NANOG, POU5F2, NCAM1, MXRA8, EOMES, OTX2, IGFBP3, PAX6, SOX2, POU5F1, SOX3
